Paper: PMC13504198
Source: Rummagene, which extracts columns of genes from supplementary tables. Genes are given as human symbols even where the study used another organism, and not in the table's order.

Column: v1.xml-Table_1-Enzyme
Genes (8): RPIA AR SORD G6PD DCXR NADSYN1 TKT SHPK
